Paper: PMC6826312
Gene lists read by software from the paper's tables and supplementary files (Rummagene). Names were converted to human gene symbols, whatever the organism studied; row order is not kept.

Column: or-42-06-2416.nxml--Name
Caption: described (9,10). Nine BH3 peptides were obtained as HPLC-purified products from Sigma-Aldrich; Merck KGaA (**Table I**)  Sequences of the BH3 peptideBIMBIDBADNOXAPUMABMFHRKMS1XXA1
Genes (7): HRK BBC3 BAD PMAIP1 BID BMF BCL2L11
